Paper: PMC10618167
Gene lists read by software from the paper's tables and supplementary files (Rummagene). Names were converted to human gene symbols, whatever the organism studied; row order is not kept.

Column: 41467_2023_42532_MOESM8_ESM.xlsx-PheWAS_results-locus
Caption: To explore the disease relevance of the identified lipid-associated loci, we used data for 9**5**  Supplementary Data 5
Genes (42): NINL, AGPAT1, SOAT2, YPEL2, JMJD1C, ELOVL6, NTAN1, GPAM, SMARCA4, ANKRD17, CETP, PCSK9, ABO, APOB, HNF1A, CPT1A, TMEM86B, NPC1L1, GALNT2, G6PC1, ABCG8, GCKR, APOE, MTARC1, SPHK2, FADS2, TMEM229B, LIPC, CERS4, LPL, PKD2L1, SCARB1, SMIM13, ZPR1, MSRB1, HNF4A, MLXIPL, PNPLA3, NAT2, TM6SF2, GLTPD2, DOCK7

Column: 41467_2023_42532_MOESM8_ESM.xlsx-PheWAS_BFS_selected_endpoints-locus
Caption: To explore the disease relevance of the identified lipid-associated loci, we used data for 9**5**  Supplementary Data 5
Genes (21): NPC1L1, GLTPD2, PCSK9, DOCK7, FADS2, HNF4A, APOE, ABCG8, PNPLA3, ANKRD17, LPL, ABO, CERS4, HNF1A, CETP, AGPAT1, APOB, SMARCA4, ZPR1, GCKR, TM6SF2

Column: 41467_2023_42532_MOESM6_ESM.xlsx-uv-locus; 41467_2023_42532_MOESM6_ESM.xlsx-uv_repr-locus; 41467_2023_42532_MOESM6_ESM.xlsx-uv_full-locus
Caption: in an informative 95% credible set either in univariate or multivariate GWAS (Supplementary Data **3**)  Supplementary Data 3
Genes (51): AGPAT3, APOE, TOX, MSRB1, RMDN2, ERMP1, HNF4A, SAMD12, CETP, TM6SF2, ABHD2, APOB, DOCK7, LPL, MLXIPL, SOAT2, CERS4, PCDH10, SGPL1, AGPAT2, ZPR1, CNTNAP2, SORCS2, PNPLA3, ANKRD17, ABO, MAP4K4, HNF1A, PEX6, ZFHX3, DPP6, ABHD3, GLTPD2, GALNT2, ABCG8, LIPC, DCC, FADS2, SCARB1, PKD2L1, CPT1A, MTARC1, PARD3B, NPC1L1, G6PC1, PBX1, NTAN1, PCSK9, CAB39L, TMC4, GCKR

Column: 41467_2023_42532_MOESM6_ESM.xlsx-uv_func-locus
Caption: in an informative 95% credible set either in univariate or multivariate GWAS (Supplementary Data **3**)  Supplementary Data 3
Genes (27): APOE, PNPLA3, LPL, NTAN1, CETP, GCKR, G6PC1, AGPAT3, MTARC1, MLXIPL, APOB, ABHD3, HNF1A, GLTPD2, CERS4, ZPR1, ABCG8, SOAT2, CPT1A, ERMP1, TMC4, FADS2, TM6SF2, HNF4A, LIPC, PEX6, PCSK9

Column: 41467_2023_42532_MOESM6_ESM.xlsx-uv_func-gene_func_var
Caption: in an informative 95% credible set either in univariate or multivariate GWAS (Supplementary Data **3**)  Supplementary Data 3
Genes (51): TMPRSS4, APOA4, LIPG, ABHD3, ANGPTL8, SMARCA4, ROCK1, BSCL2, CEACAM20, APOA5, SPATA31H1, SPTLC3, NCAN, TMC4, PEX6, MORN3, RABEP1, RAD51B, PARVB, PCSK9, APOE, SOAT2, CERS4, PRKCSH, SETD1B, UPF1, MS4A18, ESCO1, MTARC1, ZPR1, CETP, GCKR, LPL, LIPC, HNF1A, APOB, AGPAT3, MLXIPL, ERMP1, G6PC1, PNPLA3, TM6SF2, WSCD1, HNF4A, PDXDC1, TMEM86B, ABCG8, CPT1A, RNF111, ADGRF3, NTAN1

Column: 41467_2023_42532_MOESM6_ESM.xlsx-uv_repr-gene_repr_var
Caption: in an informative 95% credible set either in univariate or multivariate GWAS (Supplementary Data **3**)  Supplementary Data 3
Genes (122): CABP2, SYNE2, TOX, TMEM229B, FADS2, ALDH1A2, ZNF506, ZFHX3, ESCO1, GCKR, PARD3B, NTAN1, NCAN, MSRB1, RHOD, PCDH10, PLPP3, AGPAT2, RNF111, ALG6, APOC1, SGPL1, FADS3, TM6SF2, DYNC2LI1, KMT5B, GALNT2, PLLP, PLEKHH1, RIC1, LIPC, CPT1A, HNRNPUL2, GLIS1, CES1, APOC2, CERS4, LIPG, G6PC1, TAFA2, SORCS2, GRAMD4, CILP2, SIK3, LPL, AGPAT3, APOA4, MAU2, BUD13, BACE1, PNPLA3, PEX6, NOMO1, ADGRF3, KDM4C, RNF214, PPBP, SPTLC3, CLIP2, SNX17, EFCAB7, ANO1, PKD2L1, MLXIPL, MYRF, TMEM258, DPYSL5, ABO, ABHD2, FADS1, SEL1L2, NUP88, BSCL2, DPP6, ANKRD17, RABEP1, ABCG8, CAB39L, GLTPD2, GATAD2A, SMARCA4, MS4A6E, PBX4, USP24, CDKL4, MYO1E, TMEM86B, CNOT3, SCARB1, RMDN2, RWDD3, ZPR1, SOAT2, APOE, TM4SF5, CLPTM1, HNF4A, MOGAT2, APOA5, ROCK1, PATJ, CETP, SAMD12, PBX1, MTARC1, NPIPA5, TSEN34, CNTNAP2, APOB, DOCK6, NFIA, HNF1A, APOC3, FEN1, ABHD3, DCC, ALG14, TMC4, RRN3, NPC1L1, PCSK9, PDXDC1

Column: 41467_2023_42532_MOESM6_ESM.xlsx-mv-locus; 41467_2023_42532_MOESM6_ESM.xlsx-mv_full-locus
Caption: in an informative 95% credible set either in univariate or multivariate GWAS (Supplementary Data **3**)  Supplementary Data 3
Genes (50): ABHD3, SOAT2, CPT1A, ERMP1, STK39, CETP, SPHK2, PNLIPRP2, DTL, SGPL1, ZPR1, PEX6, NINL, LCAT, GALNT2, CERS4, LPL, YPEL2, SOX5, APOE, EMG1, ELOVL6, ABO, GPAM, HNF1A, TM6SF2, PNPLA3, FADS2, HNF4A, NPC1L1, APOB, PKD2L1, ABCG8, AGPAT3, GLTPD2, NTAN1, PCSK9, KCNJ12, ANKRD17, SMIM13, TMC4, DOCK7, MTARC1, AGPAT2, GCKR, MLXIPL, JMJD1C, ABHD2, LIPC, CDS1

Column: 41467_2023_42532_MOESM6_ESM.xlsx-mv_func-locus
Caption: in an informative 95% credible set either in univariate or multivariate GWAS (Supplementary Data **3**)  Supplementary Data 3
Genes (32): PNLIPRP2, GPAM, LIPC, ABHD3, PCSK9, MTARC1, SGPL1, PNPLA3, TM6SF2, AGPAT3, FADS2, ABCG8, HNF4A, NINL, EMG1, TMC4, CERS4, LPL, GLTPD2, LCAT, PKD2L1, NTAN1, MLXIPL, SPHK2, SOAT2, ERMP1, APOE, CPT1A, SMIM13, GCKR, APOB, HNF1A

Column: 41467_2023_42532_MOESM6_ESM.xlsx-mv_func-gene_func_var
Caption: in an informative 95% credible set either in univariate or multivariate GWAS (Supplementary Data **3**)  Supplementary Data 3
Genes (46): MTARC1, TMEM86B, WSCD1, MLXIPL, ABHD12, ELOVL2, NTAN1, SMARCA4, ERMP1, SOAT2, PCSK9, LILRB3, SACK1E, TMC4, APOE, LPCAT3, GPAM, HNF1A, CERS4, ABCG8, SCD, PTPRCAP, SPTLC3, AGPAT3, CPT1A, GCKR, LCAT, APOB, LIPG, UNC93B1, PNLIPRP2, PNPLA3, TM6SF2, SPHK2, HNF4A, TPCN2, CDH23, ABHD3, SLC52A1, PYGB, FADS1, PARN, NINL, LPL, GLTPD2, LIPC

Column: 41467_2023_42532_MOESM6_ESM.xlsx-mv_repr-locus
Caption: in an informative 95% credible set either in univariate or multivariate GWAS (Supplementary Data **3**)  Supplementary Data 3
Genes (56): ABHD2, PNPLA3, ZPR1, NPC1L1, TMC4, FADS2, LIPC, ABHD3, PCSK9, SMIM13, YPEL2, ABO, GPAM, NAT2, JMJD1C, LCAT, SPHK2, TMEM229B, EMG1, NINL, APOB, APOE, NTAN1, MLXIPL, CDS1, CERS4, SGPL1, ABCG8, ERMP1, SMARCA4, CPT1A, HNF1A, GLTPD2, PNLIPRP2, GRAMD4, TM6SF2, SOX5, KCNJ12, AGPAT2, SOAT2, ANKRD17, ELOVL6, CETP, STK39, DTL, PKD2L1, MYRF, MTARC1, DOCK7, GALNT2, GCKR, PEX6, LPL, TMEM86B, AGPAT3, HNF4A

Column: 41467_2023_42532_MOESM6_ESM.xlsx-mv_repr-gene_repr_var
Caption: in an informative 95% credible set either in univariate or multivariate GWAS (Supplementary Data **3**)  Supplementary Data 3
Genes (106): PEX6, NFIA, PPP6R3, AGPAT3, CNOT3, ALG14, TM6SF2, ABO, FOSL2, PCSK9, SYT7, MLXIPL, FADS2, AGPAT2, PKD2L1, KRT8, ELOVL2, TSEN34, TM4SF5, ROR1, ANKRD17, GALNT2, GLTPD2, PLB1, LDLR, NAT2, TBATA, GRAMD4, KANK3, TMEM86B, FADS1, BUD13, TOMM40, ALDH1A2, PPBP, JMJD1C, LPL, ANO1, YPEL2, SCD, SOAT2, SIK3, SYNE2, DOCK7, GDPD1, APOE, NINL, GMIP, CETP, LPGAT1, ENPEP, CERS6, NECTIN2, IGHMBP2, KCNJ12, SMARCA4, LIPC, APOC1, GCKR, ROCK1, CERS4, SPTLC3, LIPG, NCAN, HNF4A, PNPLA3, ABCG8, PNLIPRP2, LRP5, CPT1A, USP24, LILRB3, APOB, ABHD2, ABHD3, NTAN1, EMG1, SOX5, SPHK2, RPL18, GPAM, ZPR1, TMC4, FADS3, HNF1A, BMERB1, ESCO1, NPC1L1, DYNC2LI1, ELOVL6, SGPL1, ETNPPL, MTARC1, APOA5, CDS1, TMEM229B, SLC52A1, CAMKK2, PARN, ZNF519, OR7G1, MAU2, PCBD1, PDXDC1, LCAT, RRN3

Column: 41467_2023_42532_MOESM6_ESM.xlsx-high_PIP_0_9-locus
Caption: in an informative 95% credible set either in univariate or multivariate GWAS (Supplementary Data **3**)  Supplementary Data 3
Genes (24): CERS4, APOE, LPL, ABHD3, ELOVL6, TM6SF2, GLTPD2, AGPAT3, STK39, SMIM13, PCSK9, PKD2L1, CPT1A, FADS2, LCAT, SPHK2, DOCK7, ZPR1, NPC1L1, HNF4A, SGPL1, AGPAT2, GCKR, LIPC

Column: 41467_2023_42532_MOESM6_ESM.xlsx-high_PIP_0_9-gene_repr_var
Caption: in an informative 95% credible set either in univariate or multivariate GWAS (Supplementary Data **3**)  Supplementary Data 3
Genes (26): FADS2, SPHK2, ABHD3, SGPL1, LIPC, PKD2L1, PCSK9, ELOVL2, SPTLC3, ALDH1A2, NCAN, LPL, LCAT, HNF4A, FADS1, AGPAT3, NPC1L1, AGPAT2, PCBD1, SYT7, GLTPD2, APOE, GCKR, CERS4, ZPR1, CPT1A

Column: 41467_2023_42532_MOESM6_ESM.xlsx-comparison_UKB-locus
Caption: in an informative 95% credible set either in univariate or multivariate GWAS (Supplementary Data **3**)  Supplementary Data 3
Genes (24): STK39, SMIM13, AGPAT2, DOCK7, PCSK9, TM6SF2, LCAT, ZPR1, ABHD3, SPHK2, LPL, GLTPD2, CPT1A, PKD2L1, OCA2, APOE, ELOVL6, HNF4A, GCKR, MYRF, LIPC, NPC1L1, SGPL1, AGPAT3

Column: 41467_2023_42532_MOESM6_ESM.xlsx-comparison_UKB-gene
Caption: in an informative 95% credible set either in univariate or multivariate GWAS (Supplementary Data **3**)  Supplementary Data 3
Genes (38): LCAT, TANGO6, APOE, SYT7, LPL, RNF111, NPC1L1, ZPR1, ALDH1A2, FADS1, ELOVL2, NCAN, GCK, GCKR, NFATC3, APOC3, SGPL1, GCM2, SUGP1, GREB1L, TM6SF2, ABHD3, AGPAT3, PPM1G, PCSK9, APOA5, SPTLC3, PKD2L1, CPT1A, AGPAT2, SPHK2, GLTPD2, HNF4A, LIPC, PCBD1, FADS2, ROCK1, DOCK7

Column: 41467_2023_42532_MOESM5_ESM.xlsx-uv-nearest_gene
Caption: for 11 clusters using ~11.3 M high-quality genetic variants with minor-allele frequency (MAF) > 0.00**2**  Supplementary Data 2
Genes (88): CERS4, APOE, DOCK7, CNOT3, DCC, SPTLC3, RMDN2, GRAMD4, SAMD12, DPP6, TOMM40, NCAN, GATAD2A, TM6SF2, NPC1L1, ABHD2, GREB1L, ANKRD17, ABO, BUD13, NUP88, PCDH10, GCKR, TLCD4-RWDD3, MAU2, SIK3, CPT1A, SOAT2, CLPTM1, FADS1, ALG14, PKD2L1, APOB, G6PC1, APOA1, PARD3B, SORCS2, TDRD15, GNMT, SUGP1, AGPAT2, ZPR1, LPL, MTARC1, TMEM258, SNX17, ABHD3, TMEM229B, ERMP1, ROCK1, SGPL1, TOX, MLXIPL, SMARCA4, MAP4K4, MSRB1, AGPAT3, PDXDC1, ESCO1, HNF1A, ZFHX3, PPT2, PCSK9, MBOAT7, TMEM86B, PBX4, MOGAT2, SCARB1, ABCG8, CETP, USP24, CNTNAP2, RIC1, MYRF, PBX1, FADS2, PNPLA3, USP1, GALNT2, GLTPD2, TMC4, PPBP, LIPC, DOCK6, HNF4A, CAB39L, AGPAT1, ALDH1A2

Column: 41467_2023_42532_MOESM5_ESM.xlsx-uv-hgnc_symbol
Caption: for 11 clusters using ~11.3 M high-quality genetic variants with minor-allele frequency (MAF) > 0.00**2**  Supplementary Data 2
Genes (86): AGPAT1, DCC, SMARCA4, MYRF, ABHD3, ABO, MBOAT7, GNMT, CNOT3, DPP6, LIPC, TOX, DOCK7, TM6SF2, SOAT2, ERMP1, PARD3B, APOE, GCKR, CNTNAP2, CPT1A, PNPLA3, FEN1, PCDH10, G6PC1, NCAN, TMC4, ABCG8, APOB, TMEM86B, CLPTM1, AGPAT2, CAB39L, BUD13, PKD2L1, LPL, SIK3, TOMM40, PBX4, FADS1, ESCO1, ZPR1, TMEM258, GREB1L, MLXIPL, ZFHX3, GALNT2, RMDN2, USP24, ABHD2, SGPL1, PPBP, C12orf43, PBX1, MSRB1, SAMD12, NPC1L1, TMEM229B, GRAMD4, USP1, MOGAT2, PDXDC1, FADS2, HNF4A, DOCK6, SNX17, MTARC1, ANKRD17, NTAN1, NUP88, SYNE2, SUGP1, RABEP1, ALG14, MAU2, PPT2, SORCS2, GATAD2A, GLTPD2, CETP, CERS4, HNF1A, SCARB1, AGPAT3, PCSK9, ALDH1A2

Column: 41467_2023_42532_MOESM5_ESM.xlsx-mv-nearest_gene
Caption: for 11 clusters using ~11.3 M high-quality genetic variants with minor-allele frequency (MAF) > 0.00**2**  Supplementary Data 2
Genes (70): PNPLA3, AGPAT1, ZPR1, JMJD1C, LDLR, SGPL1, TM6SF2, FADS1, GRAMD4, CETP, MAU2, LPL, APOB, PCSK9, USP24, CERS4, SOX5, ROCK1, ESCO1, AGPAT3, HNF1A, ABHD2, YPEL2, LCAT, CPT1A, STK39, KCNJ12, MLXIPL, DTL, RIC1, DOCK7, PEX6, MBOAT7, SMARCA4, FADS2, NCAN, CDS1, TMEM86B, HNF4A, TMEM229B, ALDH1A2, GCKR, ABHD3, SPHK2, TMEM161A, SOAT2, PNLIPRP2, PKD2L1, ANKRD17, NAT2, PDXDC1, ABO, EMG1, ELOVL2, GLTPD2, CNOT3, ALG14, ELOVL6, MTARC1, GALNT2, NPC1L1, BUD13, APOE, LIPC, SMIM13, AGPAT2, GPAM, NINL, PAQR9, ABCG8

Column: 41467_2023_42532_MOESM5_ESM.xlsx-mv-hgnc_symbol
Caption: for 11 clusters using ~11.3 M high-quality genetic variants with minor-allele frequency (MAF) > 0.00**2**  Supplementary Data 2
Genes (67): ABHD2, LCAT, DOCK7, SGPL1, NPC1L1, NTAN1, GLTPD2, C12orf43, PEX6, ALDH1A2, TM6SF2, TMEM229B, GPAM, SYNE2, KCNJ12, CDS1, DTL, CNOT3, LDLR, APOB, BUD13, FADS2, MTARC1, ALG14, AGPAT3, FADS1, SOAT2, AGPAT2, ABCG8, EMG1, SMIM13, GCKR, PCSK9, SMARCA4, ANKRD17, ABO, YPEL2, MBOAT7, GALNT2, PDXDC1, AGPAT1, MLXIPL, NCAN, LIPC, NAT2, PKD2L1, ZPR1, ELOVL2, LPL, MAU2, APOE, CERS4, GRAMD4, HNF4A, NINL, JMJD1C, SPHK2, TMEM161A, PNLIPRP2, SOX5, CETP, ABHD3, ESCO1, USP24, TMEM86B, PNPLA3, CPT1A

Column: 41467_2023_42532_MOESM5_ESM.xlsx-85_loci-locus; 41467_2023_42532_MOESM5_ESM.xlsx-130_signals-locus; 41467_2023_42532_MOESM5_ESM.xlsx-lead_and_repr_variants-locus
Caption: for 11 clusters using ~11.3 M high-quality genetic variants with minor-allele frequency (MAF) > 0.00**2**  Supplementary Data 2
Genes (67): TOX, ZFHX3, FADS2, GALNT2, TM6SF2, RMDN2, LPL, ERMP1, CETP, AGPAT2, CAB39L, NTAN1, EMG1, ABCG8, DPP6, LCAT, MTARC1, PCDH10, G6PC1, DOCK7, TMC4, STK39, ABHD3, CNTNAP2, SGPL1, GCKR, NPC1L1, HNF1A, NINL, CPT1A, ABO, PNPLA3, PNLIPRP2, CDS1, LIPC, DCC, MLXIPL, ELOVL6, MSRB1, CERS4, JMJD1C, AGPAT1, APOE, KCNJ12, MAP4K4, SCARB1, SOX5, SMIM13, SAMD12, GLTPD2, AGPAT3, SORCS2, PCSK9, DTL, APOB, ABHD2, PARD3B, SPHK2, ZPR1, PKD2L1, YPEL2, PBX1, ANKRD17, GPAM, HNF4A, PEX6, SOAT2

Column: 41467_2023_42532_MOESM5_ESM.xlsx-driver_traits-locus
Caption: for 11 clusters using ~11.3 M high-quality genetic variants with minor-allele frequency (MAF) > 0.00**2**  Supplementary Data 2
Genes (51): SOAT2, SMIM13, PCSK9, ABCG8, AGPAT1, STK39, ZPR1, PKD2L1, ANKRD17, ABHD3, DOCK7, GCKR, ABHD2, JMJD1C, TM6SF2, CPT1A, HNF1A, NTAN1, SPHK2, YPEL2, PEX6, GLTPD2, FADS2, SOX5, PNPLA3, EMG1, CETP, LIPC, NINL, AGPAT2, AGPAT3, APOB, MTARC1, MLXIPL, KCNJ12, ERMP1, ABO, CERS4, DTL, TMC4, SGPL1, CDS1, GALNT2, LCAT, PNLIPRP2, LPL, APOE, NPC1L1, ELOVL6, GPAM, HNF4A

Column: 41467_2023_42532_MOESM7_ESM.xlsx-prio_genes-gene_symbol
Caption: the 98 identified GWS loci first by using functional variants and second by using FOCUS**4**  Supplementary Data 4
Genes (49): TMC4, MIB1, LCAT, PLEKHH1, APOA5, PRPF19, AQP9, SOAT2, CETP, DDX49, CNOT3, DOCK7, HNRNPM, GCKR, LIPG, NLRP1, GPAM, CPT1A, PCSK9, SCGB2A2, HNF4A, AGPAT3, CNN3, ELOVL2, G6PC1, SPTLC3, ABHD3, PPP6R1, SCARB1, PYGB, SYNE2, LIPC, GRAMD4, LPL, ERMP1, PNPLA3, TM6SF2, APOE, ZNF506, FNDC4, CERS4, MLEC, DHX33, APOA1, SPHK2, APOB, NOMO1, BFAR, CCDC86

Column: 41467_2023_42532_MOESM7_ESM.xlsx-functional-gene_VEP
Caption: the 98 identified GWS loci first by using functional variants and second by using FOCUS**4**  Supplementary Data 4
Genes (20): HNF4A, ABHD3, G6PC1, GCKR, PCSK9, ERMP1, TMC4, TM6SF2, LIPC, CERS4, APOB, LPL, ELOVL2, CPT1A, SOAT2, AGPAT3, APOE, SPTLC3, SPHK2, LCAT

Column: 41467_2023_42532_MOESM7_ESM.xlsx-FOCUS-gene
Caption: the 98 identified GWS loci first by using functional variants and second by using FOCUS**4**  Supplementary Data 4
Genes (32): GRAMD4, SCGB2A2, FNDC4, LIPG, PRPF19, APOA5, AQP9, CERS4, CNN3, SCARB1, APOB, DDX49, PLEKHH1, PPP6R1, SYNE2, PYGB, GPAM, BFAR, DOCK7, DHX33, MLEC, HNRNPM, CNOT3, CETP, ZNF506, CCDC86, NOMO1, APOA1, MIB1, ERMP1, PNPLA3, NLRP1

Column: 41467_2023_Article_42532.nxml--Locus
Caption: through an LD-neighbor (r2 > 0.1) contained in the UKB fine-mapping results (Supplementary Data **3**)  Fine-mapping resultsPCSK9GCKRELOVL2LPLLIPCLCATABHD3APOESPHK2SPTLC3HNF4AAGPAT3
Genes (11): ABHD3, LIPC, AGPAT3, SMIM13, LCAT, PCSK9, APOE, HNF4A, SPHK2, GCKR, LPL

Column: 41467_2023_Article_42532.nxml--Gene
Caption: through an LD-neighbor (r2 > 0.1) contained in the UKB fine-mapping results (Supplementary Data **3**)  Fine-mapping resultsPCSK9GCKRELOVL2LPLLIPCLCATABHD3APOESPHK2SPTLC3HNF4AAGPAT3
Genes (12): LPL, SPTLC3, LIPC, AGPAT3, GCKR, APOE, LCAT, HNF4A, ELOVL2, SPHK2, PCSK9, ABHD3

Column: 41467_2023_42532_MOESM9_ESM.xlsx-colocalization_results-locus
Caption: the associations reaching the GWS threshold corrected for the number of endpoints (P < 5.24**6**)  Supplementary Data 6
Genes (24): LPL, APOE, GALNT2, GLTPD2, ANKRD17, GCKR, PCSK9, APOB, G6PC1, TM6SF2, ABCG8, HNF1A, PNPLA3, LIPC, HNF4A, CETP, FADS2, NPC1L1, DOCK7, ABO, ZPR1, JMJD1C, CERS4, TMC4

Column: 41467_2023_42532_MOESM9_ESM.xlsx-diff_coloc_phewas-locus
Caption: the associations reaching the GWS threshold corrected for the number of endpoints (P < 5.24**6**)  Supplementary Data 6
Genes (6): APOE, FADS2, TM6SF2, ZPR1, HNF1A, CERS4

Column: 41467_2023_42532_MOESM9_ESM.xlsx-diff_coloc_phewas_-_locus-locus
Caption: the associations reaching the GWS threshold corrected for the number of endpoints (P < 5.24**6**)  Supplementary Data 6
Genes (11): TM6SF2, APOB, LPL, CERS4, AGPAT1, ABO, DOCK7, ZPR1, HNF1A, APOE, FADS2

Column: 41467_2023_42532_MOESM9_ESM.xlsx-CAD_loci_associations-Nearest_gene
Caption: the associations reaching the GWS threshold corrected for the number of endpoints (P < 5.24**6**)  Supplementary Data 6
Genes (61): ST3GAL4, LPA, SRFBP1, NAT2, CFAP161, ATXN2, ABO, SWAP70, MYH11, HNRNPUL1, KAT2A, COL4A1, DOCK5, LDLR, IGF2BP1, RSPH6A, VEGFA, SERPINH1, ZNF652, KDF1, HMGCR, LPL, PLG, ABHD2, PCSK9, CTAGE1, WIPI1, B9D2, ANGPTL4, HNF1A, ARHGAP26, MAFB, ZPR1, BSND, ARHGAP42, COL4A2, HDGFL1, CETP, NBEAL1, MMP13, ABCG8, CFDP1, APOE, REST, C1S, SREBF1, SERPINA1, LAMB2, EDNRA, ITIH4, TCF21, EIF2B2, CELSR2, LIPC, TRIB1, RGL3, APOB, RAC1, BMP1, GOSR2, LIPG

Column: 41467_2023_42532_MOESM4_ESM.xlsx-correlation_standard_lipids_new-Locus
Caption: Using shotgun lipidomics, we detected **1**  Supplementary Data 1
Genes (12): SGPL1, SMIM13, SOAT2, STK39, AGPAT3, ABHD3, SPHK2, AGPAT2, YPEL2, CDS1, DTL, KCNJ12

Column: 41467_2023_42532_MOESM4_ESM.xlsx-correlation_standard_lipids_new-nearest_Gene
Caption: Using shotgun lipidomics, we detected **1**  Supplementary Data 1
Genes (18): GREB1L, AGPAT2, CDS1, TLCD4-RWDD3, SMIM13, ALG14, ESCO1, SPHK2, AGPAT3, ABHD3, KCNJ12, ELOVL2, SGPL1, DTL, STK39, ROCK1, YPEL2, SOAT2

Column: 41467_2023_42532_MOESM10_ESM.xlsx-standard_lipids-Gene
Caption: in previous GWAS that included standard lipids or lipid species (listed in Supplementary Data **7**)  Supplementary Data 7
Genes (1350): ZSCAN23, PRRC2A, ARL15, MON2, SPPL2A, APOH, KCNJ12, PSMB10, M6PR, MAPK8IP1, IFFO1, FGF21, MACF1, TPH1, SLC16A4, AKAP6, SHROOM3, CREB3L3, AGBL4, ZNF648, NUDC, NUDCD3, GATAD2B, SORL1, TMEM147, DAB1, KIAA0319L, ALK, RP1, ADCY5, GABBR1, SUN2, ASAP3, SLC17A2, SPIC, IGSF8, DNAH17, ANK1, RBM5, EEPD1, HGFAC, DLK1, TNFSF4, ZNF165, NCSTN, LY6H, ZC3H4, ATXN2, RBM39, IDE, ZRANB3, OPTC, BANP, LPAR5, FAM24B, CCDC170, LRPAP1, PPP1R3B, CD101, ARID1A, CSF1, NF2, TBC1D13, TMEM163, MITF, BMF, CELSR2, MICA, MACROD1, RETREG3, ALKBH5, RUFY4, DAGLB, EML3, CD163, CCHCR1, CYTL1, JMJD1C, COPG2, FAM162A, LMF1, PCCB, ALDH1A2, MIDEAS, PTPN14, LPA, AMPD1, LILRB5, ASCC2, KLF13, HLA-DQA1, IRAG1, CDK12, HERC1, ACOXL, ZBTB42, ATP1A2, UBE2L3, JAZF1, CARMIL2, CAD, CACUL1, HMGCR, PLA2G4D, BICRAL, UQCC5, CDA, MTHFD2L, IKZF1, ATOSA, APOA5, PLA2G6, YDJC, PERM1, E2F3, PHETA1, OTUD7B, SLC12A3, MIMS1, ZBTB16, AGPAT5, CES1, PPM1A, RBM6, FLACC1, NTAN1, CD300LG, CAND2, UBE2K, CTCFL, P4HA2, CHD9, PGS1, LONRF1, ARFGEF2, EMSY, RNF168, EBF2, RXRA, SMC6, CUX2, DDB2, TCF12, STAB1, KMT5A, CARM1, IRF8, MAFB, ZDHHC24, SLC25A17, NIPSNAP1, QSOX2, TSPAN14, EDEM3, SAR1A, EMILIN2, LGR6, MFAP3, BBS1, SF3B3, XKR6, AVPR1A, MAP2K5, PLA2G4F, EDC4, EPM2AIP1, SLC22A1, ARID5B, NUCB2, LPIN2, DDX56, APOL3, VMP1, ZNF737, VASP, ELL, HAVCR1, CORO1C, HYOU1, APOC1, PTPRJ, TGIF1, RABEP1, KDM4B, KLHL31, APOL6, ZNF512, MTCH2, LCORL, RPH3A, PBRM1, NR1H4, BPTF, VEGFA, CALCR, ZCCHC10, CTF1, TRIM31, NOC3L, MARCHF8, MTARC1, OR4A15, NEGR1, NAT2, MICAL3, GOSR2, NBEAL2, LASP1, PCK1, CEP164, EGF, PRKAG3, MBD3L1, TTC9, HTT, WDR72, HAS1, UHRF1, SBNO1, DHX38, TGDS, PALM3, CCDC77, TCEA2, UBE2D3, FNDC3B, SNX13, HDHD5, SGCD, FRK, RABGAP1L, KAT5, KCTD17, ARHGEF15, ONECUT1, IKZF3, GSTA5, FPR3, TAP1, SNX11, TDRD15, FUT3, PPP2R2A, STXBP3, SNX14, GRAMD1A, RARA, NR1I2, DAB2, ZNF235, FOXP1, GDF7, GCKR, PRKCE, TNFSF12-TNFSF13, EXOC6, PRKD2, ZNF385B, SBNO2, LILRA3, CMIP, OSBPL9, ANGPTL1, NOTCH2, HNF1A, EPHA2, MCMBP, CFH, PAFAH1B2, TMEM176A, BRD2, CITED2, ZNF160, FBXW10, CYP21A2, C4orf17, HIP1R, CYP2D7, LRP4, SNTB1, DDX17, ZMIZ1, SDC1, LITAF, CALN1, RIGI, DNAH10, IFT172, FOXN3, ITGAM, EPHB4, MTTP, ADH4, CD36, WWP2, CLEC4M, MEIS1, B4GALNT3, ABCA8, RSPH6A, SLC45A3, ZBTB20, SERTAD2, PROCA1, RNF103-CHMP3, HPN, CLDN15, SLC9B1, CCDC63, GSK3B, HYDIN, NUP210L, IQGAP2, DOCK6, HORMAD2, ANKS3, TSEN15, PEX6, IGHMBP2, RASIP1, ANGPTL3, PLVAP, MBNL1, XPNPEP3, ARMC2, NR1H3, MAPK10, ITPR2, COX7A2L, MAPKAPK3, ACVR1C, SLC33A1, HIVEP2, ARNT, RAB10, SCCPDH, RHCE, ILRUN, PPM1G, HAX1, APOB, DR1, DIPK1A, ACTB, GRB7, CHLSN, FGFR4, TRAM2, PKN3, ZNF274, INPP4B, GSTM5, PLCE1, PLCB3, ANLN, TTBK2, LIMS1, ITCH, DMRT2, BLTP3A, ERGIC3, ADGRV1, UTP18, LIPC, LEPR, RRBP1, SLC25A31, LBH, NYNRIN, POC5, MAP3K4, RNF215, FCGR2A, EIF4E, PTTG1IP, SLC44A1, GPR180, PDE3B, POM121L2, C10orf88, SLC4A1, GPR85, PMVK, SPON1, AGPAT4, PABPC4, PINX1, SMCR8, GSE1, MFHAS1, PSRC1, METTL25B, PRMT6, SIPA1, DYNC2LI1, RAD51B, AOC1, ZNF664-RFLNA, KCNK3, SEC16A, MADD, SMG6, PNPO, PHLDB1, DEFB134, TP53, DDX46, PPP3CA, FCGRT, DIP2B, VGLL4, STYXL1, PATJ, CUX1, G3BP2, NFIA, MYO9B, POP7, AKT1, FCGR3B, RGS17, RAPGEF3, DVL1, NPC1, BEND3, EMP1, EYA3, ITGA1, UNK, ZNF90, GAB2, FUT8, FADS2, WDR43, KLF14, CNOT12, SEC14L4, MYO5B, RPS11, GATAD2A, HSCB, SIGIRR, MMAB, HLA-B, MEX3C, TM6SF2, IGF2R, PLXNB2, LINGO2, TIMCC, RAB21, RBBP5, AKNA, STX1B, TMEM106B, DNAH3, PPIF, TNKS2, GCOM1, PRSS3, LAMC1, USP19, SEMA3F, FRG2B, NR2E3, KLF15, HSD3B7, GCK, RBCK1, ITIH3, ATG7, CCAR2, THADA, DOK7, PCBP2, PRKN, ATAT1, TXNIP, NRXN3, SNX10, FRS2, RAB3IL1, TGOLN2, PATL2, PDE3A, POC1A, ABCB4, GATA6, CNKSR1, CREB1, TBKBP1, SLC22A3, FAF1, RANBP17, CPEB4, NOLC1, CDKN1A, BNC2, TRIB1, FADS1, AXL, SLC26A2, MCM6, RGS12, LIPA, TFG, HLA-DQB1, ANP32B, DTNB, ZC3H12C, BABAM2, PACC1, KLHL29, CDKAL1, TMPRSS6, RSBN1L, ANXA9, ETV5, SYNJ2BP-COX16, GFAP, VPS53, CEP68, HARS1, RP1L1, TYK2, OIT3, CCDC92, ECHDC2, CASTOR2, SPATA20, ZNF574, INPP5F, RER1, AZIN1, SF3B4, ZSWIM5, LPL, ZNF335, ABHD15, A1CF, ZYG11A, NUFIP1, VIL1, HELZ2, COBLL1, LRMDA, TIA1, RASSF6, PLSCR4, PCSK9, LCT, DNAH1, TET2, MCC, NCOA1, SNX5, LMAN2, NTSR1, COMT, CYB5B, PFDN2, MARCO, UBE2E2, NELFE, CRB1, ZNF222, UBAP1, PCIF1, OR6P1, PID1, RNF212B, FLG, ELOA, CTBP2, EPGN, ITPR1, USP39, MAP2K7, GRM4, SLC67A1, NCOA2, SLC22A5, PSMG1, MARK2, MYCT1, TRIM2, TXNL4B, ASGR1, CYP26A1, CCND3, NIBAN1, ADH5, DMTN, SP4, EFNA1, RFT1, TCEA3, NOSTRIN, HPR, MARCHF5, DIXDC1, RPL23A, DNAJC16, SLC27A5, ADCY9, BUD13, HCAR1, MAPK4, NBEAL1, WDR81, CHEK2, SIK3, STON1-GTF2A1L, TCAP, DLG4, PKD1L3, RTKN2, NOVA2, ZHX3, TNFSF10, PPP5C, KRAS, SIPA1L3, GTPBP1, BAZ1B, CFAP97D1, MYPOP, RCOR2, FABP1, PLK2, SARM1, HIPK1, PEPD, COG5, COX16, TSBP1, ITGAX, MOB1B, PSKH1, USP34, CACNA2D1, FTO, KCNK16, LIMK1, LAMB1, MGRN1, ACO1, COLEC11, UBASH3B, FAM117B, NPEPPS, RRAGC, RMI1, CAMKMT, ABRACL, EPO, N4BP2L1, PARP10, DPY19L3, B4GALNT4, CCDC181, PLEKHG1, BCL2, PHF11, EVI5, WDR20, POC1B, CXCR4, ENTPD6, SOS2, SLC25A19, EGR2, CYP26B1, KIF13B, SULT2A1, SH2D5, BCL3, RILPL2, TESK2, APOC4, ZNF329, GLTPD2, PRR5L, SMIM20, ZFHX3, LMAN1L, PARP6, NEO1, MYBL2, ZZEF1, BLMH, NINL, CSNK1A1, ACSL5, GABPB2, TMEM59L, FFAR4, BACE1, LUC7L2, TUT7, GTF3C2, SACS, MET, KCNH4, ZNF746, CLPTM1, PLA2G12B, GPIHBP1, SESN1, DLC1, SYNE2, TYRO3, BMPR2, TSHZ2, SH2B3, RREB1, TRMU, CDC25A, AFF3, PLPPR1, FADS3, PLTP, TOMM40, SMARCA4, TNFAIP8, KLHL8, STARD3, LARP1B, CYSTM1, CPS1, RFX5, PXMP4, SPTY2D1, LIN54, FUT2, INAFM2, ZFPM1, DTX3L, UBE3B, SULF2, MAP3K6, ZNF652, PIAS4, N4BP2L2, CYP7A1, TMEM40, VARS1, GPCPD1, STARD3NL, SLCO1B1, UBE2L5, MC4R, PNPLA3, ADRB1, GAK, COMMD7, MGAT5, SPTLC3, SNRPC, KANK2, RAB11B, MYH11, MAP3K20, MARVELD3, TRIM54, OR10K2, TRIM63, RAB2A, CYP20A1, FIZ1, VTN, ARSG, RBKS, ZNF580, USO1, HLA-A, PKD2L1, SOX17, SPTA1, MLX, UGT2B7, BNIP1, OTOF, ATG16L1, ADAMTS3, TENT5C, UBALD2, BRCA2, CAST, PPP4R1, SLC19A3, KPNA1, TMBIM6, CFAP206, MS4A6E, RCN3, GNMT, TET1, AURKB, SERPINA1, CMTM7, RNF214, AMPD3, SLC12A4, PPARG, PIGC, HCAR3, HLA-C, PTGER3, MVK, FARP2, C1orf52, DNAJC13, NCOA3, GINS2, MTMR3, CPT1A, SLC17A8, PNLIPRP2, OSBPL7, IL10RA, FBXL17, RTRAF, MBTD1, PCSK6, PADI4, AMFR, TRAF3, ASTN1, APOD, FNIP1, FN1, HOXB3, ZNF404, RBMS2, DPP3, GALNT6, NDC1, HMGXB4, POLR1C, SUGP1, TMIGD1, GIPR, CCDC102A, MED23, TTC39B, HIC1, CAPN3, PLEC, PCM1, SLC27A3, GPRC5B, NUTF2, VCAN, GAREM1, CARMIL1, ABO, STAT3, TRANK1, NFAT5, TRIP11, BACE2, NSD1, NECTIN2, FUT6, ADAR, RASSF1, ANKRD17, TP53BP1, SYT10, TCF7L2, PDHB, C2CD2L, PEMT, RDX, C4orf54, ZFPM2, TPM1, CFAP251, SETD2, GPAM, SCAF11, PHC1, DPEP3, ZNF800, TTC38, UVRAG, MTOR, HBS1L, CPEB2, HHIP, STK38, ZDHHC18, CASP8, F2, ST3GAL4, NFIC, ZNF846, TMEM70, SETD1A, ARHGEF28, FAP, LRBA, ASAH2B, NPR1, NFATC3, TPRA1, HLA-DPA1, SELENOI, AMBN, HK1, BCAM, OVOL1, FLAD1, UAP1L1, QPCTL, ACSS2, FBRSL1, LYPLAL1, TMEM258, DGKQ, NDN, MUC7, USP1, SP1, DNAH12, B4GALT1, KCNAB1, PROX1, MTARC2, VKORC1, CBLC, MPPED2, ZFP36L1, ZNF148, ARCN1, GLP2R, TULP1, TNPO1, LCMT2, UNC5CL, IL38, APOE, CFAP107, BRAP, ALDH4A1, TMED6, ACAD11, SSBP4, HLX, ABCA10, NUP93, MON1A, IFI35, ANKHD1, JMY, PTCRA, FRY, COL18A1, MEMO1, SCAF4, ERLIN1, ZCCHC8, LDLRAP1, KCNJ2, IGSF23, RIC8B, KDSR, THOP1, PPP6R2, SH3YL1, SLC2A2, APOA4, FAIM2, ZBTB9, MUC2, ARID2, HEYL, CD68, FRMD5, RFLNA, DAPK2, NAP1L4, ERGIC2, EVI5L, XPO1, MAP3K5, SETBP1, PLXND1, CIBAR2, PNPLA2, PMAIP1, FASN, GIMAP7, ARHGEF26, ABCG8, COX4I2, SMIM24, SGPP1, MLXIPL, IRS1, IL6R, SEMA4A, ANKDD1B, MYBPC3, GATA3, FBLN1, SLC16A9, DBT, BRI3, APPL2, XRN1, ABCG1, DGKZ, FAR2, MTF2, ZNRF3, EHBP1L1, UBXN2B, RNF145, CA11, BMP7, PRSS38, H2BC5, HMGN1, MSL2, DPEP2, INSIG2, SLC39A8, CRY2, BCAS1, MACO1, TERT, TBC1D8, ZNF76, CAND1, ARHGAP15, PITPNM2, EHBP1, TMPRSS5, BRWD1, LLGL1, PXK, LRP8, DENND1A, KPNB1, CERS2, SPATA31H1, C2orf42, SPRED2, RAF1, MAP3K19, PRKAR2B, QTGAL, IRF2BP1, MIA2, ACP2, SKAP1, DPYD, SORCS2, NID2, TSC22D2, MAP1A, ZNF423, MERTK, C20orf173, BTD, SORT1, EML1, UGT1A1, PHF21A, DNMT3B, BTC, LCAT, SCGB1A1, VGLL3, SYS1, TIMD4, GBF1, CHD6, CWF19L1, CSMD1, GFOD2, SCAMP5, GIGYF1, KCNK17, OR8J1, PIK3R1, CTSB, TMEM151A, PDGFD, ZNF490, ERBB3, TM4SF5, ATF1, SH2B1, KIT, F5, CETP, RNF150, SCARB1, AKIRIN1, MTUS1, PTBP1, ASCC3, NR5A2, PDGFC, ISG20L2, PGLYRP4, NPAS4, CPLX3, LY96, GSTA2, POR, ZFP1, REPS1, DCC, GPR146, PCSK5, BAIAP2L1, EYA1, LIPG, RALY, SH2B2, BAHD1, BLZF1, FAM81A, LACTB, CCDC200, SDR9C7, TMEM175, GAS6, TYW1B, AKAP1, CFL2, RAB8B, SETD5, SSPN, ACACB, ADAM10, TMPRSS11E, PROX2, ELF1, ZPR1, KCTD10, VPS11, TECTB, MBL2, ZNF638, INHBC, YLPM1, HSPA4, BACH1, STK36, RAB3GAP1, INSR, THRB, RSPO3, ABCB11, ZNF664, L3MBTL3, CSNK1G3, SLC4A8, CERT1, BTNL3, RFC2, IGF2BP2, GPR61, CMTM6, UBAP2L, ARHGAP10, EEIG1, ZBTB41, PLOD1, FZD2, PDS5A, FGF11, ORM1, NUCKS1, ST13, HFE, PPARA, RNF111, FOSL2, PCLAF, COG2, TNXB, PKD1, SPC24, CIROZ, ZC3HC1, FGFR1, TRIM5, UGT1A8, GCHFR, C12orf42, UBE2I, SLC51A, ABCA1, PTPN3, EYA2, ELOC, SECISBP2L, PMFBP1, HDGFL2, USP24, RNF157, NFKBIL1, AFF1, TRPS1, IRS2, RALBP1, RPS6, SEC16B, BRD1, NRL, TNFSF13B, SMAD3, PGAP3, EFCAB13, TRIM29, LOC102724183, MCU, IGF1R, PALM2AKAP2, CD163L1, TAOK2, ABCA6, HS1BP3, CCDC51, IL1RN, DNM3, SPRYD4, TOP1, DMGDH, AHR, RPS6KA1, P2RX3, VPS13D, DCP2, R3HDM2, KNL1, MYRF, MXD4, ATP2A1, POLR1G, COL4A2, NPC1L1, MCCD1, SEC14L6, DENND4C, HELZ, NDRG2, FLT3, CEBPG, ADD1, ADAM15, CDKL2, ZNF101, ATP13A2, BEAN1, SH2D4A, CASZ1, HLF, PDXDC1, PCMTD2, INPP5A, NKX3-1, DDX42, PCDH17, BANK1, DOCK7, SNX27, CEP72, LRP1, B4GALT3, CILP2, EHMT2, STMN1, BMAL1, SYTL1, GALNT2, ASPM, RIT2, PNKD, TOM1, ZGPAT, GCC2, KRI1, ACP1, PLD1, SELENOM, SLC12A2, VLDLR, TUBD1, HNRNPK, LDLR, GATA4, PON1, BDNF, MYLIP, OPRL1, CNIH4, PLEKHG3, SSBP3, AKR1C4, TGFB1, PCNX3, C2, MPP3, RPL31, NF1, WNT2, SLC25A29, STAG1, ANGPTL4, IRF2BP2, ASZ1, NBR1, GIMAP6, ANKRD28, TIRAP, MAP4, HNF4A, C17orf58, KLHDC7A, VAC14, DNMT1, ERBB4, COX6A1, HBP1, GPR75-ASB3, GPR139, PLAUR, PSORS1C1, PCSK7, ITSN2, MAP3K1, HMGA2, TF, KIF9, FAM227A, FAM187B, PPP1R13B, RMI2, TCF15, PSME4, FAM13A, DNAH11, CYP4F12

Column: 41467_2023_42532_MOESM10_ESM.xlsx-standard_lipids_noProxies-Gene
Caption: in previous GWAS that included standard lipids or lipid species (listed in Supplementary Data **7**)  Supplementary Data 7
Genes (70): VPS13D, SCARB1, CD36, NR1H3, MMP26, HERC1, SH2B3, SPACA1, GATA4, PLIN1, OR4C46, TPM1, PCK1, PCSK9, ABO, ST3GAL2, H1-5, SLC25A30, LPA, NCOA3, BEAN1, APOC3, CREB3L2, SNX27, FGB, DAB1, DOCK6, ABCA1, DOCK7, NCOA1, BRAP, APOB, ZGLP1, COL25A1, CEP164, ACACB, NR1H4, DLG4, GATAD2A, ARL15, ANGPTL4, APOA1, LPL, KIT, MTSS1, APOC1, LDLR, MACO1, LIPG, CETP, DNAJC13, KPNA1, CADPS, NECTIN2, COL18A1, SUGP1, PLA2G12A, BACE1, NSD1, ZNF627, APOE, DSCAML1, PRKAR2A, LCAT, TRIB1, SNX8, JAK2, ORM2, DENND4C, BUD13
